Source: Rummagene, which extracts columns of genes from supplementary tables. Genes are given as human symbols even where the study used another organism, and not in the table's order.

Genes (1655): AAK1 ABCA3 ABCC3 ABCC4 ABI1 ABL1 ABL2 ACACA ACACB ACKR3 ACOXL ACSL6 ACVR1 ACVR1B ACVR1C ACVR2A ACVR2B ACVRL1 ADAM10 ADAM12 ADAM17 ADAM18 ADAM22 ADAM28 ADAM29 ADAM32 ADAMTS18 ADAMTS19 ADAMTS2 ADAMTS20 ADAMTSL3 ADARB2 ADCK1 ADCK2 ADCK5 ADGRB1 ADGRB3 ADGRG4 ADHFE1 ADK AFDN AFF1 AFF3 AFF4 AGAP2 AIFM1 AIFM3 AKAP12 AKAP4 AKAP6 AKAP9 AKT1 AKT2 AKT3 ALDH7A1 ALK ALPK1 ALPK2 ALPK3 ALS2 AMER1 AMHR2 AMZ2 ANAPC5 ANGPTL4 ANKK1 APAF1 APBB1IP APC AR ARAF ARFGEF1 ARHGAP26 ARHGAP29 ARHGDIB ARHGEF10 ARHGEF12 ARHGEF7 ARID1A ARNT ASH2L ASPH ASPSCR1 ASTN1 ATF1 ATF2 ATG9B ATIC ATM ATP10A ATP11A ATP13A5 ATP8B1 ATR ATRX AURKA AURKB AURKC AXIN1 AXIN2 AXL B3GALT6 BAD BAG4 BAG6 BAK1 BAP1 BAX BCAR1 BCKDK BCL10 BCL11A BCL11B BCL2 BCL2A1 BCL2L1 BCL2L11 BCL2L2 BCL3 BCL6 BCL7A BCL9 BCR BGLAP BICRA BID BIK BIRC2 BIRC3 BIRC5 BIRC6 BLK BLM BLNK BMF BMI1 BMP2K BMP4 BMPR1A BMPR1B BMPR2 BMX BNIP3 BOK BRAF BRCA1 BRCA2 BRCC3 BRD2 BRD3 BRD4 BRDT BRF2 BRIP1 BRSK1 BRSK2 BTG1 BTK BTRC BUB1 BUB1B C11orf65 C1QTNF12 CACNA1F CACNB2 CAD CAMK1 CAMK1D CAMK1G CAMK2A CAMK2B CAMK2D CAMK2G CAMK4 CAMKK1 CAMKK2 CAMKV CARD10 CARD11 CARD14 CARD9 CARS1 CASK CASP1 CASP10 CASP2 CASP3 CASP4 CASP6 CASP7 CASP8 CASP9 CATSPERB CBFA2T3 CBFB CBL CCDC170 CCDC50 CCDC6 CCL3 CCL4 CCL5 CCNA1 CCNA2 CCNB1 CCNB1IP1 CCND1 CCND2 CCND3 CCNE1 CCNG1 CCNT1 CCR1 CCR4 CCR5 CCR6 CD160 CD40 CD40LG CD44 CD79A CD79B CDC25A CDC25C CDC34 CDC42 CDC42BPA CDC42BPB CDC42BPG CDC5L CDC7 CDC73 CDH1 CDH11 CDH2 CDH3 CDK1 CDK10 CDK11A CDK11B CDK12 CDK13 CDK14 CDK15 CDK16 CDK17 CDK18 CDK19 CDK2 CDK20 CDK3 CDK4 CDK5 CDK6 CDK7 CDK8 CDK9 CDKL1 CDKL2 CDKL3 CDKL4 CDKL5 CDKN1A CDKN1B CDKN2A CDKN2B CDKN2C CDKN2D CDX2 CEBPA CEP43 CERT1 CFI CHD1 CHD5 CHD8 CHD9 CHEK1 CHEK2 CHIC2 CHL1 CHN1 CHRNA3 CHRNA5 CHRNB4 CHUK CIC CIITA CILK1 CIT CLK1 CLK2 CLK3 CLK4 CLP1 CLPTM1 CLPTM1L CLTC CLTCL1 CMC4 CNBP CNTN1 CNTN5 CNTN6 CNTRL COA3 COL14A1 COL18A1 COL1A1 COL3A1 COPS5 COQ8A COQ8B COX6C CPAMD8 CPNE5 CREB1 CREB3L2 CREBBP CRKL CRP CRTC1 CSF1R CSF2 CSF3 CSF3R CSK CSMD3 CSNK1A1 CSNK1A1L CSNK1D CSNK1E CSNK1G1 CSNK1G2 CSNK1G3 CSNK2A1 CSNK2A2 CSPG4 CSPP1 CTBP1 CTBP2 CTDSPL CTLA4 CTNNA2 CTNNB1 CTSL CTSS CTSV CTTN CUBN CXCL10 CXCL12 CXCL9 CXCR1 CXCR2 CXCR4 CYB5R4 CYCS CYFIP1 CYLD CYP17A1 CYP19A1 CYP1A2 CYP1B1 CYP24A1 CYP27B1 CYP2B6 CYP3A4 CYSLTR2 DAB1 DACH1 DAPK1 DAPK2 DAPK3 DAXX DBF4 DBN1 DCLK1 DCLK2 DCLK3 DDB2 DDIT3 DDR1 DDR2 DDX1 DDX10 DDX6 DEK DFFA DFFB DGKB DGKG DHFR DIABLO DICER1 DIP2C DKK1 DLC1 DLL1 DLL4 DMAC2L DMPK DNAH8 DNMT1 DNMT3B DOCK3 DPYD DRD2 DST DSTYK DTX1 DUSP6 DVL1 DXO DYRK1A DYRK1B DYRK2 DYRK3 DYRK4 E2F1 ECM1 EDN1 EDNRA EDNRB EEF1D EEF2K EGF EGFR EHBP1 EIF2AK1 EIF2AK2 EIF2AK3 EIF2AK4 EIF2B5 EIF2S1 EIF3A EIF3H EIF4A1 EIF4A2 EIF4B EIF4E EIF4EBP1 EIF4G1 EIF5A EIF5A2 ELAVL1 ELF4 ELK1 ELL ELN EML4 ENHO EP300 EPHA1 EPHA10 EPHA2 EPHA3 EPHA4 EPHA5 EPHA6 EPHA7 EPHA8 EPHB1 EPHB2 EPHB3 EPHB4 EPHB6 EPO EPS15 ERBB2 ERBB3 ERBB4 ERC1 ERCC2 ERCC3 ERCC4 ERCC5 ERCC6 ERG ERLIN2 ERN1 ERN2 ESR1 ESR2 ESS2 ETV1 ETV4 ETV5 ETV6 EWSR1 EXT1 EXT2 F12 F8 FAAP20 FADD FANCA FANCB FANCC FANCD2 FANCD2OS FANCE FANCF FANCG FANCI FANCL FANCM FAS FASLG FASN FASTK FBLN5 FBN1 FBN2 FBXO11 FBXO43 FBXW7 FCGR2B FCRL4 FER FES FEV FFAR2 FGF1 FGF19 FGF2 FGF20 FGF4 FGFR1 FGFR2 FGFR3 FGFR4 FGR FH FHIT FIP1L1 FKBP1A FLCN FLI1 FLNA FLNB FLNC FLT1 FLT3 FLT4 FMN2 FMO4 FN1 FNBP1 FNTA FOS FOXE1 FOXO1 FOXO3 FOXO4 FOXP1 FPGT FRAT1 FRK FRS2 FSCB FSTL3 FURIN FUS FYN FZD1 GAB1 GADD45A GAK GAS7 GATA1 GATA2 GCK GCNT2 GH1 GHR GLG1 GLI1 GLI2 GLI3 GLYAT GLYATL2 GMPS GNAQ GNAS GNRH1 GOLGA5 GOLPH3 GOPC GPC3 GPHN GPR119 GPR137 GPR141 GPR183 GPR87 GRAMD1B GRB2 GRB7 GRIA3 GRIK1 GRIN2A GRIN2B GRK1 GRK2 GRK3 GRK4 GRK5 GRK6 GRK7 GSDME GSK3A GSK3B GTSE1 GUCY1A2 GUCY2C GUCY2D GUCY2F H4C9 HAPLN1 HASPIN HBD HCK HDAC1 HDAC2 HDAC3 HDAC4 HDAC6 HDAC8 HDLBP HECW1 HEPH HERC2 HGF HIF1A HIP1 HIPK1 HIPK2 HIPK3 HIPK4 HLF HMGA1 HMGA2 HMMR HNF1A HNF1B HNRNPA2B1 HNRNPH1 HORMAD1 HOXA11 HOXA13 HOXA9 HOXC11 HOXC13 HOXD10 HOXD11 HOXD13 HRAS HSF1 HSP90AA1 HSP90AB1 HSP90B1 HSPA1A HSPA1B HSPA4 HSPB1 HSPB8 HUNK ICAM1 ID1 IDH1 IDH2 IFNA2 IFNB1 IFNG IGF1R IGFBP5 IKBKB IKBKE IKZF1 IKZF3 IL17RD IL18BP IL1A IL1B IL1R1 IL1R2 IL1RAP IL1RN IL2 IL21R IL2RA IL3 IL6ST ILK ING1 INHBA INPP4B INPP5D INSR INSRR IRAK1 IRAK2 IRAK3 IRAK4 IRF4 IRS1 IRS2 ISG15 ITGA10 ITGA5 ITGA7 ITGAV ITGB1 ITGB4 ITGB6 ITGB8 ITIH6 ITK ITPR1 ITPR2 JAG1 JAG2 JAK1 JAK2 JAK3 JARID2 JAZF1 JUN JUNB JUND KALRN KAT6A KAT6B KAT7 KCNH2 KCTD14 KDM5A KDM6A KDR KDSR KIAA1549 KIT KLF6 KLK3 KLK7 KMT2A KMT2C KNL1 KPNA5 KRAS KSR1 KSR2 KTN1 LAMA1 LAMP1 LASP1 LATS1 LATS2 LCK LCP1 LDHA LDLR LEMD1 LETM2 LGR5 LHFPL6 LIF LIFR LIMK1 LIMK2 LMNA LMNB1 LMNB2 LMO1 LMO2 LMTK1 LMTK2 LMTK3 LNX2 LPP LRGUK LRP1 LRP1B LRP2 LRP6 LRRC2 LRRC7 LRRIQ3 LRRK1 LRRK2 LSP1 LTBP3 LTBR LTK LTO1 LYL1 LYN LZTR1 MAF MAFB MAGEB16 MAK MALT1 MAMDC4 MAML1 MAML2 MAML3 MAP2K1 MAP2K2 MAP2K3 MAP2K4 MAP2K5 MAP2K6 MAP2K7 MAP3K1 MAP3K10 MAP3K11 MAP3K12 MAP3K13 MAP3K14 MAP3K19 MAP3K2 MAP3K20 MAP3K3 MAP3K4 MAP3K5 MAP3K6 MAP3K7 MAP3K8 MAP3K9 MAP4K1 MAP4K2 MAP4K3 MAP4K4 MAP4K5 MAPK1 MAPK10 MAPK11 MAPK12 MAPK13 MAPK14 MAPK15 MAPK3 MAPK4 MAPK6 MAPK7 MAPK8 MAPK8IP2 MAPK9 MAPKAPK2 MAPKAPK3 MAPKAPK5 MAPKBP1 MARK1 MARK2 MARK3 MARK4 MAST1 MAST2 MAST3 MAST4 MASTL MATK MAX MBIP MCF2 MCL1 MCM3AP MCM4 MDM2 MDM4 MECOM MED13L MEF2A MELK MEN1 MERTK MET MFSD2A MGA MIEN1 MIF MINK1 MITF MKNK1 MKNK2 MKRN3 MLF1 MLH1 MLKL MLLT1 MLLT10 MLLT11 MLLT3 MLLT6 MMP1 MMP2 MMP20 MMP8 MMP9 MN1 MNX1 MOS MPL MPPED2 MRE11 MRTFA MSH2 MSH3 MSH5 MSH6 MSI2 MSMB MSN MST1R MTCL1 MTCP1 MTMR11 MTOR MTUS2 MUC1 MUSK MUTYH MYB MYBL2 MYC MYCL MYCN MYD88 MYH1 MYH10 MYH11 MYH9 MYLK MYLK2 MYLK3 MYLK4 MYO18B MYO3A MYO3B MYT1 N4BP2 NACA NAV3 NBN NCAM1 NCAPD3 NCKIPSD NCOA1 NCOA2 NCOA3 NCOA4 NDE1 NDUFA3 NEDD8 NEDD9 NEK1 NEK10 NEK11 NEK2 NEK3 NEK4 NEK5 NEK6 NEK7 NEK8 NEK9 NEXMIF NF1 NF2 NFATC1 NFIA NFKB1 NFKB2 NFKBIA NGF NGFR NIN NIPBL NKD2 NKX2-1 NLK NLRP1 NLRP10 NLRP3 NLRP6 NONO NOS2 NOS3 NOTCH1 NOTCH2 NOTCH3 NOTCH4 NOVA1 NPAP1 NPAT NPM1 NPR1 NPR2 NPRL2 NR1H2 NR1H3 NR2F1 NR3C1 NR4A3 NRAS NRBP1 NRBP2 NRK NSD1 NSD2 NSD3 NTRK1 NTRK2 NTRK3 NTSR1 NUAK1 NUAK2 NUDT10 NUDT11 NUMA1 NUP133 NUP153 NUP210 NUP214 NUP98 NUTM1 NYNRIN OBSCN OGG1 OLFM4 OLIG2 OMD OMG OR2L13 OR4E2 ORMDL3 OSR1 OXSR1 P2RX7 P4HB PABPN1 PAFAH1B2 PAK1 PAK2 PAK3 PAK4 PAK5 PAK6 PALB2 PAPPA PAQR4 PARP1 PARP9 PASK PATZ1 PAWR PAX3 PAX5 PAX7 PAX8 PAXIP1 PBK PBX1 PCDH15 PCM1 PCNA PCP4L1 PCSK7 PDCD1 PDCD11 PDE4DIP PDGFA PDGFB PDGFRA PDGFRB PDIK1L PDK1 PDK2 PDK3 PDK4 PDPK1 PDZRN4 PEAK1 PER1 PEX5L PGAP3 PGGT1B PGR PHF3 PHIP PHKG1 PHKG2 PHOX2B PI4K2A PI4K2B PI4KA PI4KB PICALM PIGU PIK3C2A PIK3C2B PIK3C2G PIK3C3 PIK3CA PIK3CB PIK3CD PIK3CG PIK3R1 PIK3R2 PIK3R4 PIKFYVE PIM1 PIM2 PIM3 PINK1 PIP4K2A PIP4K2B PIP4K2C PIP5K1A PIP5K1B PIP5K1C PIP5KL1 PKDCC PKHD1 PKMYT1 PKN1 PKN2 PKN3 PLAG1 PLAT PLCB2 PLCG1 PLCG2 PLD1 PLEKHA5 PLK1 PLK2 PLK3 PLK4 PLPP5 PMAIP1 PML PMS1 PMS2 PNCK PNMT POLG POMK PORCN POU2AF1 POU5F1 POU5F1B PPARA PPARD PPARG PPARGC1A PPM1E PPP1R3A PPP2CA PPP3CA PPP3CB PPP3CC PPP3R1 PPP3R2 PRAG1 PRAME PRCC PRDM16 PREX2 PRG4 PRKAA1 PRKAA2 PRKACA PRKACB PRKACG PRKAR1A PRKAR1B PRKCA PRKCB PRKCD PRKCE PRKCG PRKCH PRKCI PRKCQ PRKCZ PRKD1 PRKD2 PRKD3 PRKDC PRKG1 PRKG2 PRKX PRP4K PRPF31 PRRX1 PSEN1 PSEN2 PSENEN PSIP1 PSKH1 PSKH2 PSMA4 PTCH1 PTCH2 PTEN PTGS2 PTK2 PTK2B PTK6 PTK7 PTPN1 PTPN11 PTPN22 PTPRC PTPRD PTPRT PTPRU PTTG1 PXDN PXK PXN RAB15 RABEP1 RAC1 RAD21 RAD50 RAD51 RAD51B RAF1 RAG1 RALA RALB RALBP1 RALGDS RANBP17 RANBP9 RAP1GDS1 RAPGEF2 RARA RARB RARG RASA1 RASA3 RASGRF1 RASGRF2 RB1 RBBP8 RBL1 RBL2 RBM15 RBPJ RCBTB2 RECQL4 REL RELA REM1 RET RFC4 RGL1 RGL2 RGL3 RGL4 RGS22 RHEB RHOA RHOH RHPN2 RICTOR RIF1 RIMS2 RIOK1 RIOK2 RIOK3 RIPK1 RIPK2 RIPK3 RIPK4 RNASEL RNF130 ROBO1 ROBO2 ROCK1 ROCK2 ROR1 ROR2 ROS1 RPGRIP1 RPL22 RPN1 RPS6 RPS6KA1 RPS6KA2 RPS6KA3 RPS6KA4 RPS6KA5 RPS6KA6 RPS6KB1 RPS6KB2 RPS6KC1 RPS6KL1 RPTOR RRM2 RSKR RUNX1 RUNX1T1 RUNX2 RXRA RYK SACS SBDS SBK1 SBK2 SCARA5 SCD SCD5 SCRIB SCYL1 SCYL2 SCYL3 SDCCAG8 SDHB SDHC SDHD SEMA3B SEMA5B SEPTIN3 SEPTIN5 SEPTIN6 SEPTIN9 SERPINA12 SERPINB1 SERPINB4 SET SETDB1 SFPQ SGK1 SGK2 SGK3 SH3GL1 SHC1 SHH SHISAL2A SIK1 SIK2 SIK3 SIRAL2 SIRT1 SIX4 SKIL SKP2 SLC14A1 SLC22A15 SLC22A3 SLC29A1 SLC45A3 SLC60A1 SLC6A8 SLCO4A1 SLK SMAD2 SMAD3 SMAD4 SMAD7 SMARCA4 SMARCB1 SMC2 SMG1 SMO SMURF1 SMURF2 SNAPC5 SNRK SNX19 SOCS1 SOCS3 SORL1 SOS1 SOST SOX10 SOX11 SOX2 SP1 SP110 SP140 SPAG8 SPEG SPEN SPP1 SPRY2 SPTAN1 SRC SRF SRMS SRPK1 SRPK2 SRPK3 SRSF3 SS18 SS18L1 SSU72 SSX1 SSX4 STAC2 STAG3 STAR STARD3 STAT1 STAT3 STAT5A STAT5B STAT6 STIL STK10 STK11 STK16 STK17A STK17B STK24 STK25 STK26 STK3 STK31 STK32A STK32B STK32C STK33 STK35 STK36 STK38 STK38L STK39 STK4 STK40 STKLD1 STRADA STRADB STRN4 STYK1 SUFU SULF1 SULF2 SUZ12 SYK TAB1 TAB2 TACC3 TAF1 TAF15 TAF1L TAL1 TAL2 TAOK1 TAOK2 TAOK3 TBCK TBK1 TBX18 TBX22 TCEA1 TCERG1L TCF12 TCF21 TCF3 TCL1A TEC TEK TENM1 TERT TESK1 TESK2 TET1 TET2 TEX14 TFDP1 TFE3 TFEB TFG TFPT TFR2 TFRC TG TGFB1 TGFB2 TGFB3 TGFBR1 TGFBR2 TGS1 THBS3 THRAP3 THRSP TIAM1 TIE1 TIMP3 TLE1 TLK1 TLK2 TLN1 TLR3 TLR4 TLR7 TLR9 TLX1 TLX3 TMEM123 TMEM200A TMEM74 TMPO TMPRSS2 TNF TNFAIP3 TNFRSF10B TNFRSF11B TNFRSF12A TNFRSF13B TNFRSF13C TNFRSF17 TNFRSF18 TNFRSF1A TNFRSF1B TNFRSF4 TNFRSF8 TNFRSF9 TNFSF10 TNFSF11 TNIK TNK1 TNK2 TNKS2 TNN TNNI3K TNRC6B TOE1 TOP1 TOP2A TOP2B TOPBP1 TOX TOX3 TP53 TP53BP1 TP53RK TP63 TP73 TPH1 TPM3 TPM4 TPO TPPP TPR TRADD TRAF2 TRAF6 TRIB1 TRIB2 TRIB3 TRIM24 TRIM28 TRIM33 TRIM36 TRIM37 TRIM42 TRIM67 TRIO TRIP11 TRIP13 TRPM6 TRPM7 TRPM8 TRPS1 TRRAP TSC1 TSC2 TSHR TSSK1B TSSK2 TSSK3 TSSK4 TSSK6 TTBK1 TTBK2 TTK TTL TTN TUFT1 TWF1 TWF2 TXK TYK2 TYRO3 UBE2O UBE3B UBR5 UHMK1 ULK1 ULK2 ULK3 ULK4 UNC13C UNC79 URB2 USP6 VAV1 VCPIP1 VDAC1 VDR VEGFA VEGFC VEGFD VHL VPS13B VRK1 VRK2 VRK3 WAS WBP4 WDHD1 WEE1 WEE2 WHR1 WIF1 WLS WNK1 WNK2 WNK3 WNK4 WNT1 WRN WT1 XIAP XPA XPC XPO4 XPO5 YAP1 YES1 YWHAH YWHAQ ZAP70 ZBTB16 ZFP69B ZFYVE9 ZMYM2 ZMYND10 ZNF217 ZNF276 ZNF331 ZNF384 ZNF423 ZNF497 ZNF521 ZNF608 ZNF668
Column: 41598_2017_4001_MOESM2_ESM.xls-Supplementary_Table_S6-Unnamed_1
Caption: Datasets 1-11

Genes (96): ADAM22 ADHFE1 AFF3 AFF4 ASTN1 BAP1 BIRC6 BLNK BMPR2 CAMKV CASK CCR4 CDC42BPA CDC73 CDH3 CDKL3 CNTN1 CSPP1 CYFIP1 CYP3A4 DDX10 DLL1 EGF EIF3A EIF4E EPHA8 ERCC2 FANCM FBN2 FBXW7 FGFR4 FLNB FLT3 GAB1 GLYAT HEPH HGF IDH2 IKZF1 JAK2 JARID2 KAT6A KPNA5 LATS2 LRP6 LRRC2 LRRK1 LYN MAPK10 MAPKBP1 MLLT10 NFKB1 NGF NLRP1 NOTCH2 NSD1 NTRK3 NUAK2 OMG PARP9 PDK4 PEAK1 PER1 PHIP PICALM PIP5K1B PRKCG PRKD1 PRRX1 RBPJ RCBTB2 RIF1 RNASEL RPS6KA3 SCYL1 SKIL SP1 SPEG SRPK1 STK40 TAF1 TAOK2 TAOK3 TBCK TEX14 TFR2 TLK2 TMPO TRPM6 TSSK3 TTK UBR5 WDHD1 WIF1 XPA ZNF384
Column: 41598_2017_4001_MOESM2_ESM.xls-Supplementary_Table_S8-Unnamed_6
Caption: Datasets 1-11

Genes (342): ABL1 ABL2 ACSL3 AFDN AKAP9 AKT1 AKT2 ALK AMER1 APC ARHGEF12 ARNT ASPSCR1 ASXL1 ATF1 ATIC ATM BCL10 BCL11A BCL11B BCL2 BCL3 BCL6 BCL7A BCL9 BCR BIRC3 BLM BMPR1A BRAF BRCA1 BRCA2 BRD3 BRD4 BRIP1 BTG1 BUB1B CANT1 CARD11 CARS1 CBFA2T3 CBFB CBL CBLB CBLC CCND1 CCND2 CCND3 CD74 CDH1 CDH11 CDK4 CDK6 CDKN2A CDKN2C CDX2 CEBPA CEP43 CHCHD7 CHIC2 CHN1 CIC CLTC CLTCL1 COL1A1 COX6C CREB1 CREB3L2 CREBBP CRTC3 CTNNB1 CYLD DDB2 DDIT3 DDX10 DDX5 DDX6 DEK DICER1 EGFR EIF4A2 ELF4 ELK4 ELL ELN EML4 EP300 EPS15 ERBB2 ERCC2 ERCC3 ERCC4 ERG ETV1 ETV4 ETV5 ETV6 EWSR1 EXT1 EXT2 EZH2 FANCA FANCC FANCD2 FANCE FANCF FANCG FBXW7 FCGR2B FEV FGFR1 FGFR2 FGFR3 FH FIP1L1 FLCN FLI1 FLT3 FNBP1 FOXL2 FOXP1 FSTL3 FUS GAS7 GATA1 GATA2 GNAS GOLGA5 GOPC GPC3 GPHN HERPUD1 HIP1 HLF HMGA1 HMGA2 HNRNPA2B1 HOOK3 HOXA11 HOXA13 HOXC11 HOXC13 HOXD11 HOXD13 HRAS IDH1 IDH2 IKZF1 IL2 IL21R IL6ST IRF4 ITK JAK2 JAK3 JAZF1 KDM5A KDM6A KDR KIAA1549 KIT KLK2 KMT2A KRAS KTN1 LASP1 LCK LCP1 LHFPL6 LIFR LMO1 LMO2 LPP LYL1 MAF MAFB MALT1 MAML2 MAP2K4 MDM2 MDM4 MEN1 MET MITF MLF1 MLH1 MLLT1 MLLT10 MLLT3 MLLT6 MN1 MPL MRTFA MSH2 MSH6 MSI2 MSN MST1R MTCP1 MUC1 MUTYH MYC MYCL MYCN MYH11 MYH9 NACA NCAPD2 NCAPD3 NCAPG NCAPG2 NCAPH NCAPH2 NCOA1 NCOA2 NCOA4 NF1 NF2 NFKB2 NIN NONO NOTCH1 NOTCH2 NPM1 NR4A3 NRAS NSD1 NSD2 NSD3 NTRK1 NTRK3 NUMA1 NUP214 NUP98 OLIG2 OMD PAFAH1B2 PALB2 PAX3 PAX5 PAX7 PAX8 PBX1 PCM1 PCSK7 PDE4DIP PDGFB PDGFRA PDGFRB PER1 PHOX2B PICALM PIK3CA PIK3R1 PIM1 PLAG1 PML PMS1 POU2AF1 PPARG PRCC PRDM16 PRF1 PRKAR1A PTCH1 PTEN PTPN11 RAF1 RANBP17 RAP1GDS1 RARA RB1 RBM15 RECQL4 REL RET ROS1 RPL22 RPN1 RUNX1 SDHB SDHC SDHD SET SETD2 SFPQ SH3GL1 SLC45A3 SMAD4 SMARCA4 SMARCB1 SMC2 SMC4 SMO SOCS1 SRGAP3 SS18 SS18L1 SSX1 STK11 SUFU SUZ12 SYK TAF15 TAL1 TAL2 TCF12 TCF3 TCL1A TET2 TFE3 TFEB TFG TFPT TFRC THRAP3 TLX1 TLX3 TMPRSS2 TNFRSF17 TOP1 TP53 TPM3 TPM4 TPR TRIM27 TRIM33 TRIP11 TSC1 TSC2 TSHR TTL USP6 VHL WAS WRN WT1 XPA XPC ZNF331 ZNF384 ZNF521
Column: 41598_2017_4001_MOESM2_ESM.xls-Supplementary_Table_S9-Unnamed_1
Caption: Datasets 1-11

Genes (87): AKT1 AMER1 ARHGEF12 ARNT BCL11A BMPR1A BRAF BRCA1 BRCA2 CANT1 CARS1 CBFB CEBPA CEP43 CLTCL1 CREB1 CRTC3 DDB2 DDX10 EGFR EIF4A2 ELF4 EML4 ETV1 ETV4 ETV5 ETV6 EXT1 EXT2 FANCF FLI1 GOPC GPHN HLF HMGA1 HOOK3 HOXA13 HOXC13 HOXD13 IDH2 IKZF1 JAK2 JAZF1 KLK2 LPP LYL1 MAML2 MDM2 MDM4 MLH1 MYH9 NACA NCAPG NCAPG2 NSD1 NUMA1 OLIG2 PAX7 PDE4DIP PIK3R1 PIM1 PPARG PRKAR1A PTEN REL RET RPL22 RPN1 SDHB SMARCA4 SMARCB1 SMO SS18 STK11 SUFU TFE3 TFG TFRC TOP1 TP53 TPM4 TRIP11 TTL USP6 VHL WRN ZNF331
Column: 41598_2017_4001_MOESM2_ESM.xls-Supplementary_Table_S10-Unnamed_5
Caption: Datasets 1-11

Genes (69): AAK1 ADAM17 AKAP6 ALPK1 ALPK2 APC ASPH ATM BCR BIRC6 BMP4 BRAF BRD2 CAD CCR6 CHD1 CHD5 CHIC2 CIT CREB3L2 CSF1R CXCL12 DDR2 DNAH8 DYRK1A EDN1 EPHB1 EPHB6 ETV1 FBN1 GRIN2B HDAC6 KLK7 KRAS LAMA1 LATS2 MAF MAML2 MAP3K4 MAPKAPK3 MECOM MLLT3 MSH3 NCOA3 NEK9 NFKBIA NIN NLRP3 NOTCH4 NPM1 NRAS PBX1 PDE4DIP PGR PIK3C2G PIK3CA PLCG2 RAPGEF2 RASGRF1 RBPJ RECQL4 ROBO2 RPS6KL1 TGFB2 TLK1 TMEM123 TP53 TP63 TRIM33
Column: 41598_2017_4001_MOESM2_ESM.xls-Supplementary_Table_S11-Unnamed_1
Caption: Datasets 1-11

Genes (88): AKAP9 AKT1 ATM BCL11A BCL6 BCL9 BCR BRAF CANT1 CBFB CCND1 CDK6 CDKN2A CEBPA CHIC2 CHN1 CLTC COL1A1 EGFR EIF4A2 ETV1 ETV4 ETV5 EWSR1 EXT1 FANCD2 FGFR1 FGFR3 FIP1L1 FNBP1 FOXL2 FSTL3 HIP1 HMGA2 HOXA11 HOXA13 IDH1 JAK2 JAZF1 KDM5A KMT2A LASP1 LHFPL6 LIFR LYL1 MAF MAFB MDM2 MITF MLF1 MLH1 MLLT3 MN1 MRTFA MUC1 MUTYH MYCN NCAPH NF1 NOTCH1 NOTCH2 PALB2 PAX5 PICALM PIK3CA PIM1 PLAG1 PPARG PRDM16 PTEN RAF1 RARA REL SET SMARCA4 SMC2 SOCS1 SS18 TAF15 TFEB TFRC TLX1 TLX3 TP53 TPM3 TPM4 TRIM27 XPA
Column: 41598_2017_4001_MOESM2_ESM.xls-Supplementary_Table_S11-Unnamed_7
Caption: Datasets 1-11

Paper: PMC5473890
